Paper: PMC3864812
Gene lists read by software from the paper's tables and supplementary files (Rummagene). Names were converted to human gene symbols, whatever the organism studied; row order is not kept.

Column: pone.0081583.pdf-1-Unnamed_1
Genes (43): RPL11, RPL24, RPL30, RPL27A, RPS26, RPL14, RPS14, RPS15, RPL12, RPL6, RPS12, RPLP2, RPS9, RPS6, RPL26, RPL31, RPS2, RPLP0, RPLP1, RPS4X, RPS27A, RPL18, RPS24, RPL17, RPL19, RPS3, RPL10, RPL27, RPL13, RPS8, RPL23, RPL23A, RPL21, RPL4, RPL32, RPS25, RPL7, RPS7, RPL13A, RPS3A, RPL3, RPL8, RPL7A
